Paper: PMC10263320
Gene lists read by software from the paper's tables and supplementary files (Rummagene). Names were converted to human gene symbols, whatever the organism studied; row order is not kept.

Column: pgen.1010770.s008.xlsx-Fig2_ClockCorrelation_Mouse_NC-geneSym; pgen.1010770.s008.xlsx-Fig2_ClockCorrelation_Mouse_CJ-geneSym; pgen.1010770.s008.xlsx-Fig2_CCM_Human_Normal-geneSym; pgen.1010770.s008.xlsx-Fig2_CCM_Human_PDAC-geneSym
Caption: numerical data to generate the figures and statistics for this manuscript are included in **S4 Data**  Data for Reconstruction of Figures.(XLSX)  Click here for additional data file
Genes (17): NPAS2, CRY1, PER3, PER2, NFIL3, BHLHE41, DBP, NR1D2, CIART, PER1, CRY2, NR1D1, BMAL1, CLOCK, TEF, HLF, RORC

Column: pgen.1010770.s008.xlsx-Fig2_nCV_Human-Gene
Caption: numerical data to generate the figures and statistics for this manuscript are included in **S4 Data**  Data for Reconstruction of Figures.(XLSX)  Click here for additional data file
Genes (11): CRY2, NPAS2, CIART, BMAL1, CLOCK, PER2, PER1, CRY1, NR1D1, PER3, DBP
